Paper: PMC10884343
Source: Rummagene, which extracts columns of genes from supplementary tables. Genes are given as human symbols even where the study used another organism, and not in the table's order.

Column: mmc1.docx-11-Unnamed_0
Genes (11): BBS9, C12orf57, C2, C3, C4A, C5, C6, C7, C8A, PLAC8, SUPT20H
